Paper: PMC8989681
Source: Rummagene, which extracts columns of genes from supplementary tables. Genes are given as human symbols even where the study used another organism, and not in the table's order.

Column: LSA-2022-01403_Supplemental_Data_1.xlsx-WT-Name
Genes (223): ABCD3, ABCE1, ACTB, ACTG1, ALB, AMOT, ANXA2, AP2A1, AP2B1, APOD, ATAD3A, ATP1A1, ATP2B1, ATXN2, ATXN2L, AZGP1, CALM1, CALM2, CALM3, CAPRIN1, CASP14, CAT, CEP170, CLPX, CPSF6, CPSF7, CSTA, CTSD, DAP3, DCD, DDX1, DDX17, DDX20, DDX3X, DDX5, DHX15, DHX30, DHX9, DIS3, DSC1, DSG1, DSP, EEF1A1, EIF4E, ELAVL1, ELAVL2, ENAH, EPRS1, ERH, EWSR1, FAM120A, FLG, FUBP3, FUS, FXR1, FXR2, G3BP1, G3BP2, GAPDH, GEMIN2, GEMIN4, GEMIN5, GEMIN6, GEMIN8, GGCT, GIGYF2, GSDMA, H1-2, H1-3, H1-4, H4C1, HNRNPA1, HNRNPAB, HNRNPC, HNRNPD, HNRNPF, HNRNPH1, HNRNPK, HNRNPM, HNRNPU, HNRNPUL1, HRNR, HSP90AB1, HSPA1A, HSPA1B, HSPA5, HSPA8, HSPD1, IGF2BP1, IGF2BP2, IGF2BP3, ILF2, ILF3, IRS4, JUP, KHSRP, KIF5B, LARP1, LRCH2, LRPPRC, LSM12, LUC7L2, LYZ, MAGED1, MATR3, MCM7, MOV10, MRPS22, MRPS27, MYLK2, NCBP3, NTPCR, NUDT21, NUFIP2, OSBPL11, P3H3, P4HA1, PABPC1, PABPC4, PCBP1, PPP3CA, PRDX1, PRPF4, PRPF6, PRRC2A, PRRC2C, PRSS3, PUF60, PUM1, PURA, RAN, RAVER1, RBBP4, RBM14, RBM17, RBMX, RFC2, RPL10, RPL11, RPL12, RPL14, RPL17, RPL18A, RPL22, RPL23, RPL23A, RPL24, RPL26, RPL26L1, RPL27, RPL27A, RPL3, RPL30, RPL31, RPL4, RPL5, RPL7, RPLP0, RPS11, RPS13, RPS14, RPS16, RPS18, RPS19, RPS2, RPS23, RPS25, RPS26, RPS27, RPS27A, RPS3, RPS3A, RPS4X, RPS6, RPS7, RPS8, RPS9, RPSA, RTCB, RTRAF, S100A8, SEC61A1, SEMG1, SERPINB12, SF3B1, SF3B2, SF3B3, SFPQ, SLC25A5, SMN1, SMN2, SNRNP70, SNRPD2, SNRPG, SNRPN, SRPRB, SRSF1, SRSF3, SRSF6, SRSF7, SRSF9, STAU1, STAU2, STRAP, TARDBP, TGM3, TIMM50, TRA2B, TSLIG3A, TUBB, TUBG1, TXN, UBAP2L, UBB, UBC, UBR5, UPF1, YBX1, YTHDF2, YTHDF3, ZC3H11A, ZC3HAV1, ZCCHC3

Column: LSA-2022-01403_Supplemental_Data_1.xlsx-A951E-Name
Genes (141): ACTG1, AGK, ALB, ALDOA, ALOX12B, AMOT, AMY1A, AMY1B, AMY1C, ANXA11, ANXA2, ANXA6, ANXA7, ARF1, ARF3, ARG1, ATAD3A, ATP1A1, ATP2A2, ATP2B1, ATP5F1A, AZGP1, BLMH, CALM1, CALM2, CALM3, CASP14, CAT, CDSN, CLPX, CPNE3, CRTC3, CSTA, CTPS1, CTSD, DCD, DDB1, DDOST, DDX17, DDX3X, DDX3Y, DDX5, DHX9, DNAJA3, DSC1, DSC3, DSG1, DSP, EEF1A1, ENO1, FABP5, FLG2, GAPDH, GEMIN5, GGCT, H4C1, HAL, HNRNPA1, HNRNPA1L2, HNRNPK, HNRNPM, HNRNPU, HRNR, HSP90AB1, HSPA1A, HSPA1B, HSPA5, HSPA8, HSPA9, HSPD1, IGF2BP1, ILF2, IRS4, JUP, KHSRP, LCN1, LMNB1, LRPPRC, LTF, LYZ, MATR3, MCM7, MRPS23, MYLK2, NCCRP1, NTPCR, NUCLEOLIN, P4HA1, PABPC1, PDHA1, PFKM, PFKP, PHGDH, PIP, PPP3CA, PRDX1, PRSS1, PRSS3, PSMA7, PUF60, PUM1, RBBP4, RFC4, RPL10A, RPL11, RPL12, RPL13, RPL22, RPL23, RPL24, RPL31, RPL5, RPL7, RPLP0, RPN1, RPN2, RPS14, RPS16, RPS18, RPS19, RPS20, RPS26, RPS27A, RPS3, RPS3A, RPS4X, S100A8, S100A9, SBSN, SERPINB12, SLC25A5, TGM1, TGM3, TIMM50, TUBA1B, TUBB, UBB, UBC, VIM, YWHAZ, ZG16B

Column: LSA-2022-01403_Supplemental_Data_1.xlsx-R1016C-Name
Genes (112): ACTB, ALB, ALOX12B, AMBRA1, AMOT, AMY1A, AMY1B, AMY1C, AMY2A, AMY2B, ANXA11, ANXA2, APOD, ARG1, ATP2B1, ATP5F1A, AZGP1, BLMH, CALM1, CALM2, CALM3, CASP14, CAT, CLPX, CPNE3, CRTC3, CSTA, CTPS1, CTSD, DCD, DDB1, DDX17, DDX41, DDX5, DNAJA1, DSC1, DSG1, DSP, EEF1A1, ENAH, ENO1, FLG, FLG2, GAPDH, GEMIN5, GGCT, HBB, HNRNPM, HNRNPU, HRNR, HSPA1A, HSPA1B, HSPA5, HSPA8, HSPA9, HSPD1, IGF2BP1, IGLL5, IRS4, JUP, LRPPRC, LTF, MATR3, MTFR1L, MTMR3, MYLK2, NCCRP1, NTPCR, NUP54, PABPC1, PCBP2, PDHA1, PFKP, PIP, PKP1, PPP3CA, PPP3CB, PRDX1, PRSS1, PRSS2, PRSS3, PUF60, PUM1, RAVER1, RNF138, RPL12, RPLP0, RPS14, RPS18, RPS19, RPS27A, RPS3, RPSA, S100A9, SBSN, SCYL2, SERPINB12, SLC25A5, STOML2, TGM1, TGM3, TIMM50, TRIM28, TUBA1A, TUBA1B, TUBA1C, TUBB, TUBB4B, TXN, UBB, UBC, VIM

Column: LSA-2022-01403_Supplemental_Data_1.xlsx-D1019E-Name
Genes (209): ACTB, ACTG1, AGK, ALB, ALOX12B, AMBRA1, AMOT, ANXA11, ANXA2, ANXA6, APOD, ARF4, ARG1, ARID3B, ATAD3A, ATP1A1, ATP2A2, ATP2B1, ATP5F1A, AZGP1, BLMH, CALM1, CALM2, CALM3, CAMK2D, CAPZA1, CASP14, CAT, CEP170, CFB, CLPX, CNOT4, CPNE1, CPNE3, CRTC2, CRTC3, CSTA, CTPS1, CTSD, DAP3, DCD, DDB1, DDX17, DDX20, DDX3X, DDX41, DDX5, DHX9, DIS3, DNAJA1, DSC1, DSG1, DSP, EEF1A1, EEF1G, ELAVL1, EMD, ENAH, ENO1, ESS2, FABP5, FLG, FLG2, GAPDH, GEMIN5, GGCT, GNB2, GSDMA, GTPBP3, HADHB, HAL, HBB, HDAC1, HDAC2, HNRNPA1, HNRNPA2B1, HNRNPH1, HNRNPK, HNRNPM, HNRNPU, HRNR, HSP90AB1, HSPA1A, HSPA1B, HSPA5, HSPA8, HSPA9, HSPD1, IDH1, IGF2BP1, IMMT, IRS4, JUP, KHSRP, KIF5B, KLC2, LIMA1, LMNA, LONP1, LRCH2, LRCH3, LRPPRC, LTF, MAGED1, MARCKS, MATR3, MCM7, MRPS22, MRPS23, MRPS27, MRPS7, MRPS9, MTFR1L, MTMR3, MYL12A, MYL12B, MYL6, MYLK2, NCCRP1, NONO, NPM1, NTPCR, NUCLEOLIN, NUP54, P4HA1, PABPC1, PABPC4, PARP1, PDHA1, PDHB, PFKP, PIP, PKP1, PPP1CA, PPP1R12A, PPP3CA, PPP3CB, PRDX1, PRPF4, PRSS3, PSMB2, PTCD3, PUF60, PUM1, RAD18, RAVER1, RBBP4, RBM14, RFC2, RFC3, RFC4, RNF138, RPL11, RPL12, RPL22, RPL23, RPL27, RPL5, RPL7, RPLP0, RPN1, RPS14, RPS16, RPS18, RPS19, RPS20, RPS25, RPS27A, RPS3, RPS3A, RPS4X, RPS5, RTCB, S100A7, S100A8, S100A9, SBSN, SCO2, SCYL2, SERPINA12, SERPINB12, SERPINB3, SF3B3, SIK3, SLC25A13, SLC25A5, SNAP47, SNRPB2, STOML2, TFRC, TGM1, TGM3, TIMM50, TOR1AIP1, TRIM28, TRIM32, TUBB, TUBB4B, TXN, UBAP2L, UBB, UBC, UBR5, VIM, YBX3, YTHDF3, ZC3HAV1, ZFP36L2, ZWINT

Column: LSA-2022-01403_Supplemental_Data_1.xlsx-L1367P-Name
Genes (132): ACTB, ACTG1, ALB, AMOT, ANXA11, ANXA6, APOD, ARG1, ARID3A, ATP2B1, ATP5F1A, AZGP1, CALM1, CALM2, CALM3, CASP14, CAT, CFB, CLPX, CPNE1, CPNE3, CRTC3, CSNK2B, CSTA, CTPS1, CTSD, DCD, DDX17, DDX20, DDX3X, DDX3Y, DDX5, DIS3, DNAJA1, DSC1, DSG1, DSP, EEF1A1, EMD, ENAH, FABP5, FLG, FLG2, GAPDH, GEMIN5, GGCT, GTPBP3, HBB, HNRNPK, HNRNPM, HNRNPU, HRNR, HSP90AB1, HSPA1A, HSPA1B, HSPA5, HSPA8, HSPA9, HSPD1, IGF2BP1, IRS4, JUP, KHSRP, KIF5B, LCN1, LRPPRC, LTF, MATR3, MCM7, MTFR1L, MTMR3, MYL12A, MYL12B, MYL6, NCCRP1, NPM1, NTPCR, OPA1, PABPC1, PDHA1, PFKP, PKP1, PPP3CA, PPP3CB, PRDX1, PRDX2, PRPF4, PRSS1, PRSS3, PTCD3, PUF60, PUM1, RAVER1, RBBP4, RBM25, RPL12, RPL5, RPLP0, RPS14, RPS18, RPS19, RPS20, RPS27, RPS27A, RPS27L, RPS3, RPS3A, SBSN, SERPINB12, SF3B2, SF3B3, SLC25A5, SMN1, SNAP47, SNRPD2, SRI, STOML2, TCP1, TFRC, TGM1, TGM3, TIMM50, TOR1AIP1, TRIM28, TUBA1B, TUBB, TUBB4B, TXN, UBB, UBC, UBR5, VIM
